Source: Rummagene, which extracts columns of genes from supplementary tables. Genes are given as human symbols even where the study used another organism, and not in the table's order.

Genes (13): GCLC, NUP62, TUBB, TAX1BP1, BNIP3L, SERINC3, NOL3, PMAIP1, TNFAIP3, SON, MSH6, VEGFA, BCL2L11
Column: BMRI2015-708563.nxml--Gene_symbol
Caption: There are 13 genes (**Table 1**)  The 13 selected differentially expressed or drug-responsive apoptotic genesPMAIP1VEGFASERINC3TNFAIP3BNIP3LGCLCBCL2L11TAX1BP1SONNUP62NOL3TUBBMSH6

Paper: PMC4389823
